Paper: PMC5982772
Source: Rummagene, which extracts columns of genes from supplementary tables. Genes are given as human symbols even where the study used another organism, and not in the table's order.

Column: oncotarget-09-25075-s002.xlsx-ST5-Unnamed_12
Caption: infection that were not present at 0, 10, or 23 days after HBV infection (**Supplementary Table 2**)
Genes (393): SHROOM3, ZFHX4, PROM1, SEMA3C, REXO1, ITPKB, TMED6, C3, ZNF385B, ROBO1, MLLT3, CTNNA2, TENM3, RGS12, CD163, ALB, NUP153, PPARGC1A, MAZ, LMCD1, CD109, CCDC83, DCBLD2, SLC39A2, GGTA1, FAT3, RAD23B, PTPRZ1, SLC5A8, WDR86, RICTOR, BTAF1, PTPRD, GPC2, LRRTM4, TANC1, SDC2, CATSPERB, MARK1, ZYG11B, WDR49, TMEM192, SIN3A, PRKG1, CRPPA, GPAM, KMT2A, CALD1, TMEM107, ABLIM1, ARHGEF3, DGKB, TCF12, KCNS3, ACAP2, UBE4B, DOK5, DNAH14, KMT2B, EYS, GRM8, FGA, FTSJ3, SEMA6B, DPP10, DLG2, ELP3, SYT1, SPI1, STAB2, ACSL1, TGFB2, AQP11, TANC2, MGAT4C, ORC1, CRISPLD2, EML4, TTLL5, ME3, DIS3L2, CHLSN, STAT3, SLC4A8, GHR, MAPKAPK2, JDP2, ATXN7L1, FIP1L1, IGSF21, LRCH3, RBP4, SOX5, SGK2, FSIP2, FGB, RELB, VAT1L, NT5DC3, APOB, PRKN, GOLGA6L22, FYB2, NTNG1, CWF19L1, FN1, FBRSL1, ADARB2, BMP6, SDCCAG8, SEMA5A, GNAI2, MAML2, CDK15, TRHDE, ATP2C2, CDH13, GNAO1, PRPF6, NCBP1, KTN1, HDAC4, NBPF20, KIF27, GAS7, RPL34, GSDMC, AKAP9, LPXN, TMEM44, MATN2, SLC2A13, SBF2, RAB5A, WDR70, PROS1, PARD3B, AP1G1, FGG, CLEC14A, CLXN, ELOVL7, KCNT2, ASPH, PUM1, RAD51B, SLC8A3, BRD4, PXDN, TSGA10, MYO1B, GRIN3A, IFT74, MAST4, OPRD1, ZEB1, MINDY1, HS6ST3, CTNND2, ANKRD17, EDEM3, DHRS3, MCU, TSPAN9, SLC8A1, TTC17, RB1CC1, ZSWIM9, GRIA1, AFF3, SEMA3D, EHHADH, OPA1, MON2, VTN, NCKAP1, ZNF277, CPS1, CCSER1, MAP3K13, ING4, TERT, SPN, DAB1, AKR1C3, GNG12, GRIP1, SFMBT2, PRUNE2, CDKN2C, FHIT, SLC38A4, SLC29A3, UBR4, MACROD2, NID1, RGS7, PDE4D, AFF1, PIK3CB, FLNB, SLC4A4, MYLK, SMARCB1, HHIP, RXRA, EPHA6, SLC41A2, TEKT3, ABCC6, KCNIP4, HS1BP3, HEATR6, APOH, DCLRE1C, ACBD4, LRMDA, RIMS4, GRIK2, DSCAML1, NOS1, UNK, KDM4C, ARSK, PRPF38A, ZBTB8A, PPP2R2B, NAP1L4, CDK5RAP2, OLFM3, PBX3, DGKH, SAMD4B, LPP, SLCO6A1, TRABD, CYSLTR2, COL18A1, GALNT14, NKAIN3, AGBL4, ADAM22, ABCF2, ZBTB20, THRB, SIPA1L1, SRP19, NSUN6, MEGF9, FCRL5, DPP6, SH3PXD2B, PHACTR1, VKORC1L1, USP53, ALK, MICU1, CCDC150, PCOLCE2, ARHGEF28, SORCS3, LHPP, TMEM132D, CCNA2, GTF2H5, DENND2A, RYR2, NUAK1, CCDC57, PDE3B, GRIK3, ZNF804B, DENND1B, GSAP, SFXN5, PDSS2, CPM, PCDH7, NRG2, PTEN, TMEM154, TNPO3, CSTPP1, KCNIP1, PPP1R1C, FNDC3A, SLC22A23, CNTN4, AGAP2, C2orf72, CADM2, KHDRBS3, CTNNA1, MAP3K2, IQGAP2, TPPP, FAM135B, L3HYPDH, ZMYM4, SLC12A3, THSD4, RIMS2, CCDC142, RPE65, RBFOX1, SDK1, MGLL, PLCB4, FBXW2, SLCO3A1, PICALM, SLC66A3, CSMD2, PABPC1, TTBK2, TTBK1, CDK14, SLC35E3, TMED5, TIAM1, FTCD, INPP4B, ANAPC16, ATP8A2, ASXL3, PLXDC2, CCDC102B, DDIT3, ZNRF2, TMCO4, SND1, PPP1R12C, NEK5, WDFY1, OR2L13, NAV2, TRA2A, NDUFC2-KCTD14, CNTRL, GRIA4, ADAMTS6, DTX1, ZNF48, NMT1, SELENOP, LINGO2, ADAM10, PLPPR1, GRID2, KIF26B, NRXN1, RRBP1, WDHD1, GTF2I, ADH1B, SGCD, SYTL1, MIGA1, NOX4, FARP2, C3orf52, RWDD2B, EPHX1, MTREX, KCNQ3, CHSY3, CDH23, CACYBP, ADD1, THAP12, NMU, NAALADL2, SMYD3, ERC1, RBM33, HSDL2, PHRF1, KIAA0825, ACSM2A, ZNF233, ZGPAT, PRKAR1B, DDI2, DHDDS, STAT4, CPA6, MTUS2, RFTN1, CDK13, TRAPPC8, RUNX3, PAPLN, FCHSD2

Column: oncotarget-09-25075-s002.xlsx-ST5-Unnamed_13
Caption: infection that were not present at 0, 10, or 23 days after HBV infection (**Supplementary Table 2**)
Genes (7): PCDH11Y, MTMR8, PCDH11X, USP9Y, EDA2R, PASD1, AFF2
